Paper: PMC7373257
Source: Rummagene, which extracts columns of genes from supplementary tables. Genes are given as human symbols even where the study used another organism, and not in the table's order.

Column: pmed.1003219.s003.docx-0-Nearest_Gene_s
Caption: **S1 Table**  Individual 97 BMI single nucleotide polymorphism associations with BMI (in kg/m2) in the “ChooseWell 365” study (n = 397).BMI, body mass index.(DOCX)  Click here for additional data file
Genes (57): GRP RALYL CELF1 HSD17B12 NAV1 STXBP6 PRKD1 CBLN1 TLR4 GRID1 RARB ASB4 EHBP1 FTO AGBL4 OLFM4 TFAP2B RABEP1 FHIT ZC3H4 LMX1B TMEM18 ZFP64 CADM2 FIGN MC4R LINGO2 GBE1 HHIP ELAVL4 RPTOR NRXN3 LRP1B KCTD15 HNF4G CLIP1 UBE2E3 HIF1AN GALNT10 ERBB4 SLC39A8 KCNK3 TCF7L2 NLRC3 ETS2 ZBTB10 SEC16B TAL1 RASA2 PRKN CADM1 BDNF PTBP2 NEGR1 ETV5 CCDC171 FPGT-TNNI3K
